Gene lists read by software from the paper's tables and supplementary files (Rummagene). Names were converted to human gene symbols, whatever the organism studied; row order is not kept.

Genes (1024): ABAT, ABCA1, ABCA12, ABCA8, ABCB1, ABCC3, ABCC5, ABCG2, ABHD11, ABHD4, ABHD5, ABR, ACAA2, ACAD10, ACADS, ACADVL, ACBD3, ACKR4, ACOT11, ACOT8, ACOX1, ACP3, ACSF2, ACSF3, ACSL1, ACSL3, ACSS2, ACVR2A, ADAM15, ADAM9, ADAMDEC1, ADAMTS9, ADAMTSL1, ADGRA3, ADGRE5, ADGRL1, ADGRL3, ADH1C, ADH6, ADIRF, ADM, ADORA2B, ADRA2A, AGFG2, AGPAT2, AGPAT4, AGR2, AGRN, AIFM2, AIFM3, AK3, AKAP5, AKR1B10, ALCAM, ALDH18A1, ALDH1A2, ALDH1L1, ALOX15, AMACR, AMOTL2, ANG, ANK3, ANKDD1B, ANKH, ANKRD22, ANKRD9, ANO6, ANO9, ANPEP, ANXA1, ANXA3, ANXA5, AOPEP, AP3S2, APMAP, APOBEC3B, APOBEC3C, APOL1, APOL2, APPL2, AQP1, AQP8, AQP9, ARCN1, AREG, ARF4, ARFGAP3, ARHGAP44, ARHGEF3, ARHGEF37, ARHGEF40, ARL1, ARL14, ARL2BP, ARMC9, ARMCX3, ARPIN-AP3S2, ARSB, ARSJ, ASAP3, ASB13, ASCC3, ASPH, ASPHD2, ASRGL1, ASS1, ATG4D, ATP11B, ATP13A2, ATP2C1, ATP8A1, ATP8B4, AUH, AVIL, AXDND1, B3GNT7, B4GALNT2, B4GALT2, BACE2, BAG3, BAHD1, BCAP29, BCL2A1, BCL6, BDH1, BDH2, BHLHE40, BID, BIRC3, BKGD, BMAL2, BMF, BMP3, BMP5, BPNT1, BSG, BSPRY, BTBD3, BTG2, C1orf115, C2, C2CD4A, C4BPA, C4BPB, CA2, CA8, CACNA1D, CACNB3, CALU, CAMK1D, CASP1, CASP10, CASP5, CASP8, CAT, CATSPER2, CATSPERB, CBLC, CC2D1A, CCDC149, CCDC9B, CCL13, CCL20, CCL28, CCNJL, CCPG1, CD101, CD163, CD163L1, CD209, CD274, CD36, CD55, CD82, CD9, CDA, CDC14A, CDC27, CDC42BPA, CDH3, CDHR1, CDK2AP1, CDKN2B, CDX2, CEACAM6, CEBPA, CELSR1, CENPV, CENPW, CFAP36, CFB, CFD, CGNL1, CHI3L1, CHKA, CHL1, CHP2, CHPT1, CHST3, CIPC, CKAP4, CLDN12, CLDN2, CLDN23, CLEC10A, CLIP1, CLIP2, CLSTN2, CLUH, CMBL, CNKSR3, CNN2, CNNM2, CNST, CNTN3, CNTN4, COG6, COL4A5, COL6A5, COPB2, CORO7, CPT1A, CPT1B, CPT2, CPXM1, CRAT, CRELD2, CROT, CRYL1, CS, CSF3R, CTSE, CXCL1, CXCL11, CXCL16, CXCL2, CXCL3, CXCL5, CXCL6, CXCL8, CXCR2, CYCS, CYP27A1, CYP2B6, CYP2C18, CYP2S1, CYP4F12, DAAM2, DAPK2, DAPP1, DDAH2, DDC, DECR1, DEFA5, DEFA6, DEPDC7, DHRS11, DISP2, DMD, DNAH1, DNAH7, DNAI4, DNAJA1, DNAJC1, DNAJC10, DNAJC12, DNAJC3, DOC2B, DPF3, DPY19L1, DQX1, DRAM1, DTX4, DUOX1, DUOX2, DUOXA2, DUSP1, ECE1, ECHDC2, ECT2, EDIL3, EEPD1, EFNA1, EGLN2, EGR1, EHD1, EHHADH, EIF5A2, ELL2, ELOVL7, EMB, EMP1, ENAH, ENC1, ENGASE, ENTPD5, EOGT, EPB41L1, EPB41L4A, EPB41L5, EPHA2, EPHA4, EPHX2, EREG, ERLEC1, ERO1A, ESPN, ESRRA, ETFDH, ETNK1, ETS2, EXOC6, EXOC6B, EYA2, F13A1, FAAH, FABP1, FABP6, FADS1, FADS2, FAIM, FAM114A1, FAM177B, FAM219B, FAM234A, FAM3B, FAM3C, FAP, FAR2, FAS, FASTKD1, FASTKD4, FBXL5, FCGR3B, FCGRT, FFAR4, FGF7, FGFR2, FGFR3, FGGY, FLVCR1, FMN1, FMO4, FMOD, FOS, FOXA2, FOXN3, FRMD1, FRMD3, FSIP2, FURIN, FUT8, G0S2, GABBR1, GABRP, GALNT2, GALNT3, GALNT4, GALNT5, GBA3, GBP1, GCG, GCLM, GCNT1, GCNT2, GCOM1, GDF15, GFUS, GJB1, GJB3, GLB1L2, GLDN, GLRX, GLUL, GLYCTK, GNA14, GNA15, GNE, GOLT1B, GORASP2, GOT1, GPR180, GPT, GPX2, GRAMD2B, GREM1, GSTM3, GUCA2A, GUCA2B, GULP1, GXYLT2, HADHA, HADHB, HAS3, HAT1, HDHD5, HEBP1, HGD, HHIP, HIC1, HID1, HIF1A, HINFP, HLA-DRB1, HLA-G, HM13, HMGA2, HMGCS2, HMOX1, HOXA10, HOXA5, HOXB13, HOXB3, HOXB6, HOXD13, HPGDS, HPSE, HSBP1L1, HSD17B2, HSD3B2, HSDL2, HSPA2, HSPA5, HSPB1, HYI, HYOU1, ICAM1, IDO1, IFI16, IFIT2, IFIT3, IFITM3, IFT140, IGFBP5, IGSF9, IKBIP, IL15RA, IL1B, IL1RN, IL33, IL6R, INHBA, INPP5J, INSL5, IP6K2, IQGAP2, IRAK3, IRS1, IVNS1ABP, JAK2, JPH1, JUNB, KANSL1L, KBTBD11, KCND3, KCNE3, KCNK5, KCNK6, KCTD12, KCTD14, KDELR3, KIFAP3, KIFC2, KLF8, KLHL2, KLK10, KPNA2, KRT17, KYNU, L1TD1, LAMA2, LAMC2, LAMP3, LANCL3, LAPTM4A, LCN2, LDHD, LEFTY1, LGI4, LIAS, LILRB5, LIPG, LMAN1, LPCAT1, LPCAT3, LPGAT1, LPIN1, LPIN3, LRG1, LRP12, LRP4, LRP8, LRRC8B, LRRN2, LXN, LYN, LYPD5, LYSMD2, MAFF, MAGI1, MAP3K5, MAP3K6, MAP3K8, MAP9, MAPRE3, MARVELD3, MAST2, MATN2, MCFD2, MCRIP2, MCUB, ME1, ME2, ME3, MEP1B, MESD, MEST, MGAT4A, MGAT4B, MGLL, MGST3, MICAL3, MIDEAS, MIER3, MIGA2, MLKL, MLPH, MME, MMP1, MMP10, MMP12, MMP3, MMP7, MMP9, MMRN1, MOCS1, MOGAT3, MORC4, MPG, MPP7, MPST, MPV17L, MSANTD3, MSI2, MT-ND6, MT1F, MT1G, MTCL1, MTHFD2, MTMR11, MUC1, MUC5AC, MUC5B, MUTYH, MVB12B, MYL5, MYO1D, MYZAP, NAAA, NAALADL2, NADSYN1, NAMPT, NBN, NBPF1, NCALD, NCKAP5, NCOA7, NDRG1, NEBL, NECAB3, NEDD4, NETO2, NEURL1B, NFKBIZ, NHERF4, NLN, NLRP2, NMD3, NOL4L, NOS2, NPY1R, NQO2, NR1H4, NR1I2, NR6A1, NSMF, NT5DC3, NTPCR, NUCB2, NUPR1, OAF, OASL, OCRL, OLFM1, OLFM4, OPLAH, OPN3, OSBPL1A, OSBPL8, OSTC, OTOP2, OTUD7A, OXCT1, P2RY1, P2RY14, P3H2, P4HB, PADI2, PALMD, PAM, PAPSS1, PAQR4, PAQR5, PARM1, PARP8, PBLD, PBX1, PCCA, PCDH17, PCK1, PCSK1, PCSK5, PDE1C, PDE4B, PDE6A, PDE8A, PDE9A, PDGFD, PDIA3, PDIA4, PDIA5, PDIA6, PDK2, PDK3, PDK4, PDP1, PDZK1IP1, PECR, PELI2, PER3, PEX11A, PEX26, PFKFB3, PFKL, PGAP3, PGD, PGM1, PGM2L1, PGM3, PHGR1, PHLDA1, PHLPP2, PHYH, PI3, PIGZ, PIK3R3, PIM3, PITPNC1, PITPNM2, PITX2, PKDCC, PKIA, PKIB, PKM, PLA2G2A, PLA2R1, PLAGL1, PLAT, PLCD1, PLCD3, PLCE1, PLEKHG6, PLEKHH2, PLIN2, PLLP, PLPP1, PLPP3, PLS3, PLXNA2, PMAIP1, PMEPA1, PMFBP1, PMM1, POC1B-GALNT4, POLD3, PON2, POR, PPA1, PPARA, PPARD, PPARG, PPARGC1B, PPFIA3, PPP1R12B, PPP1R14C, PPP2R3A, PPP4R1, PRAC1, PRAG1, PRAP1, PRDX4, PRELID2, PRKAR1A, PRKAR2B, PRKG2, PRR15, PRR5L, PRRX1, PRSS2, PRXL2A, PTCH1, PTGDR, PTGDR2, PTGR1, PTGS2, PTPN13, PTPRB, PUS3, PXMP2, PYY, QSOX1, RAB27A, RAB40C, RAP2A, RAPGEFL1, RASGEF1B, RAVER2, RCN1, RCN3, RDH11, REG3A, REG4, RETREG2, RETSAT, RGS2, RHOB, RILP, RIPK2, RMDN2, RNASE4, RNF128, RNF135, RNF145, RNF149, RNF157, RPN2, RPP25, RPS6KA6, RRAS2, RSRP1, RTEL1, RUNDC3B, S100A11, S100A8, S100A9, S100P, SAA1, SAA2, SACK1G, SAMD9L, SAR1A, SBNO2, SCARA3, SCARA5, SCD, SCEL, SCG2, SCIN, SCO1, SCUBE1, SCUBE2, SDCBP, SDR16C5, SDR42E1, SEC13, SEC22B, SEC24A, SEC24D, SEC31B, SEL1L3, SELE, SELENBP1, SELENOF, SEMA5A, SEPHS2, SERPINA1, SERPINA3, SERPINB3, SERPINB4, SERPINB5, SERPINB7, SESTD1, SETD7, SFXN5, SGK2, SGMS1, SGMS2, SH2B1, SH2D7, SH3BP1, SIGLEC1, SLC10A7, SLC12A8, SLC15A1, SLC16A1, SLC16A14, SLC16A5, SLC17A4, SLC17A9, SLC1A1, SLC20A1, SLC22A5, SLC25A20, SLC25A33, SLC25A34, SLC26A2, SLC27A4, SLC28A2, SLC28A3, SLC30A10, SLC30A7, SLC35G1, SLC36A1, SLC37A1, SLC37A2, SLC38A4, SLC38A5, SLC39A5, SLC39A7, SLC39A8, SLC3A1, SLC40A1, SLC46A1, SLC49A4, SLC4A10, SLC51A, SLC51B, SLC52A3, SLC5A1, SLC60A1, SLC6A14, SLC6A20, SLC6A9, SLC7A11, SLC9A3, SLC9A7, SLC9D1, SLCO4A1, SLFN5, SLIT2, SLPI, SMAD3, SNPH, SNX10, SNX30, SOCS3, SOD2, SOD3, SORBS3, SORD, SOWAHA, SOX6, SP110, SPHK2, SPINK1, SPINK5, SPIRE2, SPMIP4, SPNS2, SPPL2B, SPRY2, SPTBN2, SQLE, SRD5A3, SRI, SSR1, SSR3, ST3GAL1, ST3GAL4, ST6GALNAC1, ST6GALNAC4, ST6GALNAC6, STAB1, STAP2, STARD4, STC1, STEAP3, STING1, STK3, STON2, STOX2, STRIP2, STS, STT3A, SUCLG1, SUCO, SULF2, SULT1A1, SULT1A2, SULT1C2, SUOX, SURF4, SYNGR2, SYNPO, SYTL1, SYTL5, TBC1D8, TBX2, TBXAS1, TC2N, TCF21, TCN1, TENT5A, TET3, TFF1, TGFA, TGM2, TIMP1, TLCD4, TLCD4-RWDD3, TLN2, TMC5, TMCC3, TMED9, TMEM120A, TMEM141, TMEM161B, TMEM165, TMEM200A, TMEM220, TMEM238, TMEM263, TMEM38B, TMEM39A, TMEM63C, TMEM65, TMEM94, TMT1B, TMX4, TNFRSF10A, TNFRSF10C, TNFRSF11B, TNFRSF6B, TNFRSF9, TNIK, TNIP3, TNXB, TP53INP2, TPK1, TPRN, TRABD2A, TRAFD1, TRHDE, TRIM22, TRIM29, TRIM3, TRIM47, TRIM69, TRPM4, TSEN2, TSKU, TSPAN13, TSPAN7, TST, TTC31, TTC39A, TTC9, TUBB2A, TULP3, TUSC3, TVP23B, TWSG1, TYSND1, UBA6, UBD, UBE2D1, UBE2L6, UGDH, UGT1A1, UGT1A10, UGT1A6, UGT1A7, UGT1A8, UGT1A9, UGT2A3, UNC13D, UNC5B, URAD, USO1, USP2, VIPR1, VLDLR, VMA22, VNN1, VSIG10, VSIG4, VSNL1, VWA1, WARS1, WFDC2, WSCD1, XBP1, XDH, XYLT2, YBX2, YIPF5, ZBP1, ZBTB18, ZC3H12A, ZCCHC14, ZDHHC23, ZG16B, ZMIZ1, ZNF124, ZNF185, ZNF326, ZNF439, ZNF44, ZNF511-PRAP1, ZNF608, ZNF703, ZNF704, ZNF768, ZSCAN31
Column: jjaa021_suppl_supplementary_table_4.xlsx-DGE_Pre-OLTx_PSC-IBD_vs_UC-Unnamed_1
Caption: Click here for additional data file

Genes (1065): A1CF, AARS1, ABCA5, ABCA7, ABCC1, ABHD2, ACADM, ACAP1, ACAT1, ACOX2, ACSL4, ADAM19, ADAM9, ADAMTS1, ADAMTS5, ADCY7, ADGRF5, ADGRG6, ADH6, ADIRF, AGR3, AKAP10, AKAP19, AKAP5, ALDH1L1, ALOX15, ALPI, AMACR, AMN, AMOTL1, AMPD3, ANG, ANKHD1, ANKHD1-EIF4EBP3, ANKLE2, ANKRD44, ANO7, ANTXR1, ANXA13, ANXA6, AOC1, AOPEP, APBA1, APBB1IP, APIP, APOBEC3G, APOL1, APOL2, APOL3, APOL6, APPL1, ARAP2, ARHGAP15, ARHGAP25, ARHGAP30, ARHGAP4, ARHGAP9, ARHGDIB, ARHGEF1, ARHGEF6, ARID3A, ARID5A, ARL4C, ARRDC3, ARSD, ASAP1, ASS1, ATF7IP2, ATM, ATOH1, ATP11A, ATP13A4, ATP2B4, ATP2C2, ATP8B2, ATP8B4, AUP1, AXDND1, B3GNT7, B4GALT1, B4GALT5, BACE2, BANK1, BATF2, BAZ2A, BCAR3, BCAS1, BCAT1, BCAT2, BCL2L14, BCL9L, BCLAF3, BEST2, BEST4, BHLHE40, BIRC3, BLVRA, BMF, BMP3, BRINP3, BST2, BTBD6, BTC, BTK, BTN2A2, BTN3A1, BTN3A3, C12orf57, C1R, C1RL, C1S, C1orf21, C1orf210, C2, C21orf91, C2orf72, C3, C4B, C7, C9orf152, C9orf40, CA1, CA7, CACFD1, CAMK2N1, CAMSAP1, CANT1, CAPN13, CAPN9, CARD11, CARD6, CASD1, CASP1, CASP10, CASP4, CASP5, CASP8, CBL, CCDC69, CCDC88A, CCDC88B, CCL11, CCL20, CCND1, CCR1, CCSER2, CD101, CD151, CD163, CD180, CD19, CD2, CD209, CD22, CD274, CD28, CD34, CD37, CD38, CD40, CD44, CD53, CD55, CD74, CD79A, CD79B, CD82, CD84, CD86, CD93, CDC25B, CDC42EP5, CDC42SE1, CDC50B, CDH11, CDH5, CDHR1, CDK14, CDKL1, CDKN2B, CEACAM1, CEP170, CEP250, CEP72, CEP85L, CFB, CFI, CHDH, CHGA, CHMP4C, CHST11, CHST15, CHSY1, CIITA, CITED2, CKB, CLDN8, CLEC16A, CLEC2D, CLMP, CLSTN3, CLU, CMKLR1, CMPK2, CNN2, CNTN4, COL14A1, COL15A1, COL18A1, COL1A2, COL3A1, COL4A1, COL6A1, COL6A5, CORO1A, CORO7, CORO7-PAM16, COTL1, COX5A, COX8A, CPA3, CR1, CR2, CRACR2A, CRACR2B, CREB3L2, CREB3L4, CRIP1, CRLF3, CSF1R, CSF2RB, CSGALNACT2, CTDSPL, CTPS1, CTSA, CTSC, CXCL1, CXCL10, CXCL13, CXCL9, CYBB, CYFIP2, CYP2B6, CYP2C18, CYP2J2, CYTIP, DAPK2, DAPP1, DDAH2, DDC, DDR2, DDX21, DDX3Y, DDX60L, DEF8, DENND3, DENND5A, DENND5B, DERA, DHRS3, DHRS7, DHX32, DIAPH1, DMBT1, DNAAF11, DNAJC12, DNASE2, DOCK11, DOCK2, DOCK4, DOCK8, DOCK9, DPYSL3, DRAM1, DSE, DTX3L, DUOX2, DUOXA2, DYSF, EDIL3, EDN3, EFNA4, EIF1AX, EIF1AY, ELAPOR1, ELK3, ELL2, ELL3, ELMO1, ELOVL5, ELOVL6, EMILIN2, ENDOD1, ENG, ENPP1, EPHA10, EPHX2, EPSTI1, ERAP2, ERCC4, ERMAP, ERN2, ERO1A, ETHE1, ETNK1, ETS1, EVI2B, F2R, FAAH, FABP2, FADS2, FAM162A, FAM3B, FAM3D, FAM47E-STBD1, FAM78A, FAM8A1, FAXDC2, FBLN5, FBN1, FBXO32, FCGR3A, FCHSD2, FCMR, FCRL1, FCRL5, FCRLA, FEM1C, FER1L6, FERMT3, FGD2, FGD3, FGD5, FGFR3, FHL2, FILIP1L, FLI1, FLOT2, FLT1, FMNL1, FMNL3, FMO5, FMOD, FNDC3B, FOXA2, FOXN2, FOXP2, FRAT2, FRMD3, FRZB, FSTL1, FUT8, FXYD3, FXYD5, FYB1, FYN, GAB1, GAB3, GABBR1, GALNT5, GAPT, GAS7, GBP1, GBP2, GBP4, GBP5, GCLM, GCNT3, GGH, GIMAP1-GIMAP5, GIMAP4, GIMAP5, GIMAP6, GIMAP8, GIPC1, GLCCI1, GLIPR2, GLRX, GMDS, GNAI1, GNAI2, GNG2, GOLPH3L, GOPC, GPC3, GPC4, GPC6, GPCPD1, GPR153, GPR15LG, GRAMD1C, GRINA, GRK3, GRK5, GRTP1, GSN, GTF2H2, GTF2H5, GUCA2A, GUCA2B, GUCY2C, H2AC6, H2BC11, H2BC21, H2BC5, H3C14, H3C15, H4C14, H4C15, H4C3, H4C6, HAPLN1, HAS3, HCK, HCLS1, HDAC9, HEG1, HELB, HELZ2, HENMT1, HEPACAM2, HERC5, HES2, HGD, HIBCH, HIGD2A, HIP1, HIVEP2, HK2, HKDC1, HLA-C, HLA-DMA, HLA-DMB, HLA-DOA, HLA-E, HLA-F, HMCN2, HOXB13, HR, HSD11B2, HSD3B2, HSPA2, HYAL1, HYCC1, ICAM1, ID2, ID3, IDO1, IFI16, IFI27, IFI35, IFI44, IFI44L, IFI6, IFIT3, IFIT5, IFITM1, IFITM2, IFITM3, IFNAR2, IGFBP5, IGSF8, IHH, IKZF1, IKZF2, IKZF3, IL10RA, IL10RB, IL16, IL17RB, IL18R1, IL1R1, IL1R2, IL2RA, IL2RB, IL33, ILDR1, IMPA2, INPP4A, INPP5B, INPP5D, IPCEF1, IRAK3, IRF1, IRF9, ISG15, ISG20, ISX, ITGA1, ITGA4, ITGA5, ITGA6, ITGAL, ITGAM, ITGAX, ITGB2, ITGB8, ITIH5, ITK, ITPKA, ITPR1, IVNS1ABP, JAK2, JAK3, JAML, JCAD, JRK, KCND3, KCNJ2, KDELR2, KDM5D, KDR, KIAA0930, KIF21B, KIF22, KIF2A, KIT, KLC4, KLF8, KLHL5, KLHL6, KLHL8, KLK1, KSR1, L1TD1, LAMA2, LAMC1, LAMTOR4, LAP3, LAPTM5, LAX1, LBH, LCK, LCN2, LCP1, LCP2, LDLR, LEF1, LGALS2, LIFR, LILRB1, LIMS1, LIPG, LIX1L, LPCAT1, LPGAT1, LPIN1, LRIG3, LRRC31, LRRC32, LRRC75A, LRRC8C, LRRN2, LSAMP, LSP1, LTBP2, LTF, LXN, LYN, LYST, MACC1, MAL2, MALL, MAMDC2, MAP1LC3B, MAP3K3, MAP3K8, MAP4K4, MAP7D1, MAZ, MCTP1, MCUR1, ME1, MEGF9, MEP1A, MFGE8, MGAM2, MGST2, MGST3, MKNK2, MLKL, MLLT3, MLPH, MMP1, MMP28, MMP9, MMRN2, MNDA, MPC2, MR1, MRC1, MRC2, MRPL21, MS4A1, MS4A2, MSN, MSRB2, MTHFD1L, MTPN, MUC16, MX1, MX2, MXRA5, MYBL2, MYCBP2, MYEF2, MYO1A, MYO1F, MYO5A, MYO9B, NABP1, NAMPT, NAPEPLD, NBEAL2, NCF1, NCF2, NCF4, NCKAP1L, NCOA3, NCOA7, NDN, NDRG2, NDUFC1, NEDD4L, NEURL1, NFE2L3, NHEJ1, NHERF4, NIBAN1, NID1, NLRC3, NLRC5, NLRP1, NMI, NOS2, NPC1, NPDC1, NPSR1, NQO1, NR2F1, NR5A2, NRP1, NT5C2, NT5E, NTRK2, NUDT16L1, NUGGC, NUP210, NUP50, NXPE2, NXPE4, OAF, OAS2, OAS3, OASL, OLFM4, ORAI2, OSBPL11, OSBPL1A, OSBPL3, OSMR, OTOP2, OVOL1, OVOL2, OXSR1, P2RY14, PACS1, PAK4, PALM2AKAP2, PANK1, PAQR5, PAQR8, PARM1, PARP14, PARP15, PARP9, PARVB, PARVG, PCK1, PDE1C, PDE3A, PDE4B, PDGFRB, PDK1, PDK2, PDZD11, PECAM1, PER3, PEX26, PFKFB3, PFKP, PFN2, PGAP4, PHF11, PHLDA1, PHLDB1, PHPT1, PHYH, PI4KA, PIK3AP1, PIK3CD, PIK3R3, PIM1, PIM2, PINK1, PIP4K2A, PIP5K1C, PITPNC1, PITPNM2, PITX1, PITX2, PLAAT4, PLCB2, PLEK, PLEKHG2, PLEKHJ1, PLEKHO1, PLEKHO2, PLEKHS1, PLVAP, PLXDC2, PLXND1, PML, PNPLA4, POF1B, POLD4, PON2, POU2AF1, PPARGC1A, PPP1R16B, PPP1R18, PPRC1, PRAC1, PRDM1, PRDX6, PREX1, PRKCB, PRKCH, PRKG2, PROS1, PSD3, PSMB9, PSME2, PSTPIP1, PTAFR, PTPN7, PTPRB, PTPRC, PTPRE, PTPRN2, PTRHD1, PVR, PXK, PXMP2, PYY, QKI, QNG1, QPRT, QSOX1, RAB27A, RAB30, RAB31, RAB3B, RAB3IP, RAB40B, RAB4A, RAB8B, RABAC1, RABL6, RAC2, RALGPS2, RAP1GAP, RASAL3, RASD1, RASGRP3, RASSF2, RASSF5, RASSF7, RBM38, RBMS1, REEP4, REG1A, REG3A, RELT, REP15, REPIN1, RESF1, RETNLB, RETSAT, RFLNA, RFTN1, RFX5, RGL1, RGS2, RGS5, RHBDF2, RHBDL2, RHOF, RHOH, RHOQ, RIMKLA, RIPOR1, RIPOR2, RMDN2, RNASE1, RNASE4, RND3, RNF125, RNF138, RNF145, RNF152, RNF213, RNF24, ROBO1, RORC, RPS4Y1, RPS6KB1, RSAD2, RUBCN, RUNX1, RUNX3, S100A10, S100A9, SACS, SAMD8, SAMD9L, SAMHD1, SAMSN1, SASH3, SBNO2, SCD, SCEL, SCG2, SCN9A, SCPEP1, SCRN1, SDC3, SEC14L1, SELENBP1, SELENOP, SELENOW, SELL, SEMA4D, SEPTIN1, SEPTIN6, SERPINB9, SERPING1, SFMBT2, SH3BP5, SH3PXD2B, SHE, SHFL, SIAE, SIGIRR, SIGLEC10, SIPA1, SIRPA, SKI, SKIL, SLA, SLAMF6, SLAMF7, SLAMF8, SLC1A1, SLC1A5, SLC20A1, SLC25A37, SLC2A10, SLC2A3, SLC30A10, SLC35A1, SLC37A2, SLC37A4, SLC39A11, SLC39A14, SLC39A5, SLC4A10, SLC5A3, SLC60A1, SLC6A6, SLC8A1, SLC9A3, SLC9A7, SLC9D1, SLCO2A1, SLCO3A1, SLFN11, SLFN13, SLFN5, SMAD7, SMAD9, SMAGP, SMAP2, SMOC2, SMPD3, SMPDL3A, SMPDL3B, SNAPC5, SNORC, SNX29, SNX4, SOCS3, SOSTDC1, SP110, SP140, SPAG1, SPDEF, SPECC1L, SPINK4, SPINK5, SPN, SPNS2, SPOCK2, SPON1, SPR, SRGAP2, SRGAP2B, SRGAP2C, SRGN, SRSF8, SSH2, ST3GAL1, ST3GAL4, ST6GALNAC1, ST6GALNAC6, ST8SIA4, STARD10, STAT1, STAT3, STAT5A, STBD1, STK10, STOM, STRADB, STX19, SVEP1, SWAP70, SYBU, SYNE1, SYT11, SYT13, SYT7, SYTL4, SYTL5, TAGAP, TANGO6, TAP1, TAP2, TAX1BP3, TBXAS1, TCF4, TCF7, TDP2, TESPA1, TFF3, TGFB1, TGFBR2, TGM2, THEMIS2, THG1L, THRB, TIMP3, TINAG, TLE2, TLR4, TLR8, TMC6, TMC8, TMCO1, TMEM141, TMEM14C, TMEM154, TMEM156, TMEM192, TMEM203, TMEM229B, TMEM236, TMEM238, TMEM254, TMEM273, TMEM59, TMEM72, TMIGD1, TMPRSS4, TNC, TNFAIP2, TNFAIP8, TNFRSF1B, TNK2, TOM1L1, TPH1, TPM1, TPRG1L, TRAF1, TRAF3IP3, TRAF5, TRAFD1, TRERF1, TRIB2, TRIM22, TRIM56, TRIM69, TRIQK, TRPM6, TRPS1, TSPAN13, TSPAN6, TSPAN7, TSTD1, TTC39A, TTN, TTYH3, TXN, TXNDC5, TYMP, UAP1, UBASH3B, UBD, UBE2L6, UBL3, UFC1, UGT2A3, UNC13B, UNC13D, USP14, USP2, USP32, USP9Y, UTY, VARS1, VAV1, VAV3, VCAM1, VIPR1, VIRMA, VPS51, VSIG10, VSIG2, VSIG4, VWF, WARS1, WDFY4, WDR44, WFDC2, WIPF1, WNK1, WNK4, WNT5A, WWC3, XAF1, XRN1, ZAP70, ZBP1, ZBTB7C, ZDBF2, ZEB1, ZEB2, ZFX, ZFY, ZG16, ZNF185, ZNF346, ZNF518B, ZNF844, ZNFX1
Column: jjaa021_suppl_supplementary_table_4.xlsx-DGE_Pre-OLTx_PSC-IBD_vs_HC-Unnamed_1
Caption: Click here for additional data file

Genes (7): IL1RN, IL2RA, LYN, NFKB1, OAS2, RELA, STAT3
Column: jjaa021_suppl_supplementary_table_3.xlsx-Sheet1-UC_vs_HC
Caption: Click here for additional data file

Genes (18): ASS1, CALU, CCL13, CXCL1, GBA3, GFUS, LCN2, PITX2, TNIP3, TRIM29, TUBB2A, UBC, UGT1A1, UGT1A10, UGT1A6, UGT1A7, UGT1A9, USP2
Column: jjaa021_suppl_supplementary_table_3.xlsx-Sheet1-PSC-IBD_vs_UC
Caption: Click here for additional data file

Genes (8): CEP72, CHCHD3, LAX1, LCA5, PSMA1, RAB8A, STOM, UBE2L6
Column: jjaa021_suppl_supplementary_table_3.xlsx-Sheet1-PSC-IBD_vs_HC
Caption: Click here for additional data file

Genes (1211): A1CF, AARS1, ABCA7, ABCC1, ABCD3, ABHD2, ACAA1, ACADM, ACAT1, ACOT8, ACOX2, ACSL4, ADAM19, ADAM8, ADAM9, ADAMTS1, ADAMTS15, ADD3, ADGRA2, ADGRE2, ADGRF5, ADGRG6, ADH6, ADIRF, AEBP1, AEBP2, AGO2, AGR3, AJM1, AKAP19, AKAP5, AKAP7, AKR1C1, ALDH1L1, ALDH1L2, ALDH3A1, ALDOB, ALOX15, ALPI, AMACR, AMBRA1, AMN, AMOTL1, AMPD3, ANG, ANKHD1, ANKHD1-EIF4EBP3, ANKLE2, ANKRD36C, ANKRD44, ANKRD52, ANO7, ANTXR1, ANXA13, AOC1, AOPEP, APBA1, APBB1IP, APIP, APOBEC3G, APOL1, APOL2, APOL3, APOL6, ARAP2, ARHGAP15, ARHGAP25, ARHGAP26, ARHGAP29, ARHGAP30, ARHGAP42, ARHGAP9, ARHGEF5, ARHGEF6, ARID3A, ARID5A, ARL2, ARL4C, ARRDC3, ARSD, ARSL, ASAP1, ASCC3, ASS1, ATF7IP2, ATG4D, ATM, ATOH1, ATP10B, ATP11A, ATP13A4, ATP2B4, ATP5F1C, ATP5PO, ATP8B2, ATP8B4, ATPAF1, ATRX, ATXN2, AUP1, AXDND1, B3GNT7, B4GALT1, B4GALT5, BACE2, BANK1, BAZ2A, BCAR3, BCAS1, BCAT2, BCL2L14, BCL3, BCL6, BCL7C, BCL9L, BCLAF3, BEST2, BEST4, BHLHE40, BIRC3, BLVRA, BMF, BMP5, BST2, BTBD6, BTF3, BTK, BTN2A2, BTN3A1, BTN3A3, C12orf57, C1R, C1RL, C1S, C1orf21, C1orf210, C2, C21orf91, C2CD2L, C2orf72, C3, C9orf152, C9orf40, CA1, CA7, CACFD1, CADPS, CAMK2N1, CAMSAP1, CAPN13, CAPN9, CARD6, CASD1, CASP1, CASP10, CASP4, CASP5, CASP8, CBL, CCDC144A, CCDC146, CCDC57, CCDC80, CCDC88A, CCDC88B, CCL11, CCL20, CCNG1, CCR1, CCSER2, CD151, CD163, CD180, CD19, CD209, CD22, CD274, CD34, CD37, CD38, CD40, CD44, CD55, CD74, CD79A, CD79B, CD82, CD84, CD93, CDC42SE1, CDC50B, CDH11, CDH3, CDH5, CDHR1, CDK14, CDKL1, CDKN2B, CDV3, CEACAM1, CEMIP, CEP170, CEP250, CEP72, CEP85L, CFB, CFI, CHD4, CHDH, CHI3L1, CHMP4C, CHST11, CHST15, CHSY1, CIITA, CITED2, CKB, CLASP1, CLDN3, CLDN8, CLDND1, CLEC16A, CLMP, CLRN3, CLSTN3, CLU, CMKLR1, CMPK2, CNDP2, CNN2, CNOT7, CNTN4, CNTNAP2, COL12A1, COL14A1, COL15A1, COL18A1, COL1A1, COL1A2, COL3A1, COL4A1, COL4A2, COL6A1, COL6A2, COL6A5, COMMD6, COQ5, CORO7, COX5A, COX6A1, COX8A, CPA3, CPA6, CPEB4, CPS1, CR1, CR2, CRACR2A, CRACR2B, CREB3L2, CREB3L4, CRIP1, CRYZL2P-SEC16B, CSF2RB, CSGALNACT2, CSK, CST3, CTAGE4, CTAGE8, CTDSPL, CTPS1, CTSA, CTSC, CUTA, CXCL1, CXCL10, CXCL13, CXCL9, CYBB, CYFIP2, CYP2B6, CYP2C18, CYP2J2, CYP4F2, CYTIP, CZIB, DAPK2, DAPP1, DDAH1, DDAH2, DDI2, DDR2, DDX21, DDX3Y, DDX60L, DEFA5, DEFA6, DENND2B, DENND3, DENND5B, DERA, DHRS3, DHRS7, DHX32, DIAPH1, DISC1, DMAC2, DMBT1, DMTN, DNAAF11, DNAJC12, DNASE2, DOCK11, DOCK2, DOCK4, DOCK9, DPP10, DPYSL3, DRAM1, DSE, DTX3L, DUOX1, DUOX2, DUOXA2, DYSF, ECSIT, EDEM1, EDIL3, EDN3, EFNA4, EHBP1, EIF1AX, EIF1AY, EIF2AK2, EIF2S3, EIF3L, ELAPOR1, ELK3, ELL2, ELL3, ELOVL5, ELOVL6, EMILIN2, ENDOD1, ENG, EPB41L2, EPB41L4B, EPSTI1, ERAP2, ERC1, ERMAP, ETHE1, ETS1, F2R, FAAH, FABP2, FADS2, FAM162A, FAM168B, FAM3B, FAM3D, FAM47E-STBD1, FAM8A1, FAR2, FASN, FASTK, FAXDC2, FBN1, FBXL3, FBXO32, FCGR3A, FCHSD2, FCN1, FCRL5, FEM1C, FER, FER1L6, FERMT3, FGD2, FGD3, FGD5, FGFR3, FGR, FHL2, FILIP1L, FLI1, FLOT2, FLT1, FMNL1, FMNL3, FMO5, FMOD, FNBP4, FNDC3B, FOXA2, FRAT2, FREM1, FRMD3, FRY, FRZB, FSTL1, FUT2, FUT8, FXYD3, FXYD5, FYB1, FYN, GAB1, GABBR1, GABRE, GALNT5, GAPT, GATD3, GBP1, GBP4, GBP5, GCLM, GCNT3, GDPD2, GGH, GHR, GIMAP4, GIMAP8, GIPC1, GLCCI1, GLIPR2, GLRX, GLTP, GMDS, GMNN, GNAI1, GOLGA8A, GOLGA8B, GOLPH3L, GOPC, GPC4, GPC6, GPCPD1, GPR153, GPR15LG, GPRIN2, GRAMD1C, GRINA, GRK5, GRTP1, GSAP, GSDMB, GSN, GTF2H2, GTF2IRD1, GUCA2A, GUCA2B, GUCY2C, H1-2, H1-4, H1-5, H2AC11, H2AC13, H2AC18, H2AC19, H2AC20, H2AC21, H2AC4, H2AC6, H2AC7, H2BC11, H2BC12, H2BC12L, H2BC13, H2BC15, H2BC18, H2BC21, H2BC5, H3C10, H3C14, H3C15, H3C2, H3C4, H3C8, H4C11, H4C12, H4C14, H4C15, H4C2, H4C3, H4C5, H4C6, HAPLN1, HCK, HCLS1, HDAC9, HEG1, HELB, HELZ2, HENMT1, HEPACAM2, HEPH, HERC5, HES2, HEXB, HGD, HIBCH, HIGD2A, HINT1, HIP1, HIVEP2, HK1, HK2, HKDC1, HLA-C, HLA-DOA, HLA-E, HLA-F, HMCN2, HOOK3, HOXB13, HPGDS, HR, HSD11B2, HSD17B10, HSPA2, HSPG2, HYAL1, ICAM1, ID2, ID3, IDO1, IFI16, IFI27, IFI35, IFI44, IFI44L, IFI6, IFIT3, IFIT5, IFITM1, IFITM2, IFITM3, IFNAR2, IGF2R, IGFBP5, IGSF8, IHH, IKZF1, IKZF2, IKZF3, IL10RB, IL17RB, IL18R1, IL1R1, IL1R2, IL20RA, IL2RA, ILDR1, ILRUN, IMP3, IMPA2, INPP4A, INPP4B, INPP5D, IP6K2, IRAG1, IRAK3, IRF1, IRF9, ISG20, ISOC1, ISX, ITGA1, ITGA11, ITGA4, ITGA5, ITGA6, ITGAL, ITGAM, ITGAX, ITGB2, ITGB8, ITIH5, ITK, ITLN1, ITLN2, ITM2C, ITPKA, ITPR1, ITSN2, IVNS1ABP, JAK2, JAK3, JCAD, KCND3, KCTD1, KDELR2, KDM2B, KDM5D, KDR, KIAA0930, KIAA2013, KIF21B, KIF22, KIF2A, KIT, KLC1, KLC4, KLF8, KLHDC2, KLHDC3, KLHL5, KLHL6, KLHL8, KLK1, KMT2E, KSR1, L1TD1, LAMA1, LAMA2, LAMTOR4, LARP1, LAX1, LCN2, LCP1, LCP2, LDLR, LGALS2, LGALS4, LIMS1, LIPG, LPCAT1, LPGAT1, LPIN1, LRIG3, LRRC19, LRRC31, LRRC32, LRRC75A, LRRC8C, LSAMP, LTBP2, LTF, LXN, LYN, LYST, MACC1, MAL2, MALL, MAMDC4, MAP1LC3B, MAP3K3, MAP3K8, MAP4K4, MAP7D1, MAZ, MCAM, MCRS1, MCUR1, ME1, MED15, MEGF9, MEP1A, METTL17, MGAM2, MGAT4B, MGST2, MGST3, MIEN1, MKNK2, MLKL, MLLT3, MMAA, MMP1, MMP28, MMP3, MMP9, MMRN2, MPC2, MPDZ, MPND, MR1, MRC2, MRPL13, MRPL21, MRPL35, MRPS18A, MRTFA, MS4A2, MSN, MSRB2, MTHFD1L, MTM1, MTMR1, MUC4, MX1, MX2, MXRA5, MYCBP2, MYEF2, MYEOV, MYO1A, MYO1F, MYO5A, MYO9B, NAAA, NABP1, NAMPT, NANS, NAPEPLD, NBEAL2, NCF1, NCF2, NCF4, NCKAP1L, NCOA3, NCOA7, NDN, NDNF, NDRG2, NDUFA10, NDUFB4, NDUFB8, NDUFC1, NDUFS3, NEDD4L, NEU4, NEURL1, NFE2L3, NFIB, NFKB2, NHEJ1, NHERF4, NID1, NIPSNAP3A, NKTR, NLRC5, NLRP1, NME2, NMI, NOS2, NPC1, NPDC1, NPIPB13, NPSR1, NQO1, NR2F1, NR5A2, NRP1, NSD1, NT5C2, NTRK2, NUDT15, NUDT16L1, NUGGC, NUP210, NUP50, NXPE2, NXPE4, OAF, OAS2, OAS3, OASL, OAT, OLFM4, ORAI2, OSBPL11, OSBPL3, OTOP2, OVOL2, OXSR1, P2RY14, P4HTM, PACS1, PALM2AKAP2, PAQR5, PAQR8, PARM1, PARP14, PARP9, PARVB, PCBD1, PCDH7, PCDHGC3, PCK1, PCNX2, PDE1C, PDE3A, PDE4B, PDGFRB, PDK1, PDK2, PDPN, PDZD11, PDZK1, PECAM1, PER3, PEX26, PFKFB3, PFKP, PFN2, PGAP4, PHF11, PHLDA1, PHLDB1, PHPT1, PIGZ, PIK3AP1, PIK3CD, PIK3R3, PIM1, PIM2, PINK1, PIP4K2A, PITPNM2, PITX1, PITX2, PKIB, PLA2G4A, PLAAT4, PLBD2, PLEK, PLEKHB2, PLEKHG1, PLEKHG2, PLEKHJ1, PLEKHS1, PLPBP, PLVAP, PLXDC2, PLXNA1, PLXND1, PML, PNLIPRP2, PNPLA4, POF1B, PON2, POSTN, POU2AF1, PPP1R15B, PPP1R16B, PPP1R18, PPRC1, PRAC1, PRDM1, PRDX6, PREX1, PRKCB, PRKCH, PRKG2, PROS1, PRPS2, PRRC2B, PRSS2, PSD3, PSMB9, PSME4, PTAFR, PTN, PTPN12, PTPN7, PTPRB, PTPRC, PTPRE, PTPRG, PTPRM, PTPRN2, PTPRS, PTRHD1, PUDP, PXK, PXMP2, PYY, QKI, QNG1, QPRT, QSOX1, RAB11FIP5, RAB27A, RAB30, RAB31, RAB3B, RAB40B, RAB4A, RAB8B, RABAC1, RABL6, RAC2, RAD54L2, RALGPS2, RAMAC, RAP1GAP, RASAL3, RASD1, RASGRF2, RASSF1, RASSF2, RASSF5, RASSF7, RBM38, RCOR1, REEP4, REG1A, REG3A, REL, RELT, REP15, RER1, RESF1, RETNLB, RETSAT, RFLNA, RFTN1, RGS5, RHBDF2, RHBDL2, RHOH, RHOQ, RIMKLA, RIMS3, RIPOR1, RIPOR2, RMND5A, RNASE1, RNASE4, RND3, RNF125, RNF138, RNF145, RNF152, RNF213, RNF24, ROBO1, ROMO1, RORC, RPL30, RPP25, RPS13, RPS21, RPS4X, RPS4Y1, RSAD2, RTEL1, RUBCN, RUNX1, RUNX1T1, S100A10, S100A9, SAMD8, SAMD9L, SAMSN1, SAPCD2, SASH3, SBNO2, SCD, SCEL, SCG2, SCN9A, SCP2, SCRN1, SDF2, SDHD, SEC14L1, SEC24A, SELENBP1, SELENOP, SELENOW, SELL, SEMA4D, SERPINB9, SERPING1, SETD5, SFMBT2, SGPP1, SH3PXD2B, SHFL, SIAE, SIAH2, SIGIRR, SIGLEC10, SKI, SKIL, SLA, SLAMF6, SLC19A3, SLC1A1, SLC1A5, SLC20A1, SLC25A37, SLC2A10, SLC30A10, SLC30A4, SLC35A1, SLC35A5, SLC35F2, SLC37A1, SLC37A2, SLC37A4, SLC39A11, SLC39A14, SLC39A5, SLC41A1, SLC5A1, SLC5A3, SLC60A1, SLC6A19, SLC6A6, SLC7A1, SLC9A3, SLC9D1, SLCO2A1, SLCO3A1, SLFN11, SLFN13, SLFN5, SMAD3, SMAD7, SMAD9, SMAGP, SMAP2, SMOC2, SMPD3, SMPDL3A, SMPDL3B, SMURF1, SNORC, SNRK, SNX29, SNX4, SOCS3, SOSTDC1, SP100, SP110, SP140, SPAG1, SPDEF, SPECC1L, SPEN, SPINK4, SPINK5, SPNS2, SPON1, SPR, SRGAP2, SRGAP2B, SRGAP2C, SRGN, SRSF8, SSH2, ST3GAL1, ST3GAL4, ST6GALNAC1, ST6GALNAC6, ST8SIA4, STARD10, STAT1, STAT3, STAT5A, STBD1, STK10, STOM, STRADB, SUGCT, SVEP1, SWAP70, SYBU, SYNE1, SYT11, SYT7, SYTL4, SYTL5, TACC3, TACSTD2, TAGAP, TANGO6, TAP1, TAP2, TAX1BP3, TBC1D15, TBC1D16, TCF4, TCF7, TCN2, TDP2, TFF3, TGFBR2, TGM2, TGS1, THEMIS2, THG1L, THRB, TIMP3, TINAG, TIPRL, TLR8, TMC8, TMCO1, TMEM129, TMEM141, TMEM14C, TMEM154, TMEM156, TMEM192, TMEM203, TMEM229B, TMEM236, TMEM238, TMEM254, TMEM59, TMEM72, TMEM9B, TMIGD1, TMPRSS4, TMT1A, TNC, TNFAIP2, TNFRSF10A, TNFRSF10B, TNFSF12-TNFSF13, TNIP3, TNK2, TNS4, TOM1L1, TPH1, TPPP3, TPRG1L, TRAF1, TRAF5, TRAFD1, TRERF1, TRIB2, TRIM22, TRIM26, TRIM56, TRIQK, TRPM6, TRPS1, TSEN34, TSPAN13, TSPAN6, TSPAN7, TSTD1, TTC22, TTC39A, TTN, TTPA, TTYH3, TUBAL3, TUT7, TXN, TYMP, UAP1, UBD, UBE2L6, UBL3, UBR5, UBR7, UCHL3, UFC1, UGCG, UGT2A3, UNC13D, UQCRQ, USP14, USP18, USP2, USP32, USP9Y, UTP20, UTP3, UTRN, UTY, VARS1, VARS2, VAV1, VAV3, VCAM1, VIPR1, VNN1, VPS13C, VPS51, VSIG10, VSIG2, VWF, WARS1, WDFY4, WDR44, WEE1, WFDC2, WIPF1, WNK1, WNT5A, WWC3, XAF1, XRN1, ZBP1, ZBTB7C, ZC3H12A, ZCCHC10, ZDBF2, ZEB1, ZEB2, ZFAND2B, ZFX, ZFY, ZG16, ZMYM5, ZMYND8, ZNF185, ZNF219, ZNF346, ZNF618, ZNF844, ZNF91, ZNFX1
Column: jjaa021_suppl_supplementary_table_1.xlsx-PSC-IBDvsHC_DEGs-Gene_name
Caption: expressed [930 upregulated and 732 downregulated] [Figure 2c]. The full list is provided as **Supplementary File 1**  Click here for additional data file

Paper: PMC7392170 (part 1 of 2)
